Source: Rummagene, which extracts columns of genes from supplementary tables. Genes are given as human symbols even where the study used another organism, and not in the table's order.

Genes (64): OLR1, FABP2, SCP2, FABP3, FABP4, FADS2, FABP5, CPT1B, SLC27A4, PFKP, GAPDH, MOGAT1, INSIG1, ACAA2, CD36, ACAA1, GCK, ACADM, SREBF1, SLC25A20, ACOT8, HK1, CYP24A1, GK, LIPE, HILPDA, AQP7, LDLR, LPIN1, SCD, CYP7A1, ACACA, PGK1, HMGCS2, VLDLR, ACACB, APOA4, SLC2A2, ACSL1, FABP1, ELOVL4, CYP27A1, FASN, CPT2, SLC27A1, PLIN2, ACOX1, ACOT1, CPT1A, GPAM, PGD, APOE, CIDEC, APOC3, ACSL3, ACLY, ME1, PCK2, SCD5, CYP8B1, MLYCD, ACADVL, A4GALT, GPD1
Column: ADVS-12-2409126-s001.docx-2-Unnamed_0

Paper: PMC11744575
